Paper: PMC12828673
Gene lists read by software from the paper's tables and supplementary files (Rummagene). Names were converted to human gene symbols, whatever the organism studied; row order is not kept.

Column: Supplementaryfile1.docx-3-Name_of_the_protein
Genes (24): GART, CASP3, PTGS2, ACHE, IL2, HDAC6, CASP7, CASP1, MMP1, EGFR, HDAC2, CASP8, FGF2, CA9, AKR1B1, XDH, HPRT1, DHFR, TYMS, TNF, MAPK14, DNMT1, MGAM, ENPEP
